Paper: PMC7648692
Gene lists read by software from the paper's tables and supplementary files (Rummagene). Names were converted to human gene symbols, whatever the organism studied; row order is not kept.

Column: SCI2020-8855038.nxml--Unnamed_0
Caption: (6/10, 7/10) than that in the NIO MDS group (1/11, 2/11) (p < 0.05) (**Table 3**)  Next generation sequencing of the intermediate or high-risk MDS patientsPresence of gene mutationSTAG2BCORASXL1U2AF1RUNX1ZRSR2WT1GATA2TET2TP53NRASSETBP1DNMT3AIDHEZH2
Genes (14): ASXL1 BCOR DNMT3A EZH2 GATA2 NRAS RUNX1 SETBP1 STAG2 TET2 TP53 U2AF1 WT1 ZRSR2

Column: 8855038.f1.docx-0-Gene
Caption: Table S1: the list of gene mutations detected in MDS patients  Click here for additional data file
Genes (8): ASXL1 BCOR BCORL1 CBL CSF3R DNMT3A ETV6 EZH2

Column: 8855038.f1.docx-0-Gene_1
Caption: Table S1: the list of gene mutations detected in MDS patients  Click here for additional data file
Genes (9): IDH1 IDH2 JAK2 KRAS MPL NRAS PIGA RUNX1 SETBP1

Column: 8855038.f1.docx-0-Gene_2
Caption: Table S1: the list of gene mutations detected in MDS patients  Click here for additional data file
Genes (9): CEBPA FLT3 SF3B1 SH2B3 SRSF2 TET2 TP53 U2AF1 ZRSR2

Column: 8855038.f1.docx-0-Gene_3
Caption: Table S1: the list of gene mutations detected in MDS patients  Click here for additional data file
Genes (7): GATA2 KIT KMT2A NPM1 PDGFRA PHF6 WT1
